Paper: PMC8388178
Source: Rummagene, which extracts columns of genes from supplementary tables. Genes are given as human symbols even where the study used another organism, and not in the table's order.

Column: CNR2-4-e1380.nxml--Mutation
Caption: wild type vs other immunotherapy was the first‐line treatment choice in Cohort 1 (Table **3**)  Treatment based on mutation status for cohort 1BRAFSecondThirdNRASTP53APCCDKN2AOther
Genes (5): CDKN2A TP53 BRAF APC NRAS
